Gene lists read by software from the paper's tables and supplementary files (Rummagene). Names were converted to human gene symbols, whatever the organism studied; row order is not kept.

Genes (767): ABAT ABCA1 ABCB1 ABCD1 ABHD3 ABTB1 ACADM ACAP1 ACP5 ACTG1 ACTN4 ACTR3 ADA2 ADAM12 ADAM28 ADAM8 ADAMTS12 ADAMTS3 ADCY9 ADGRE1 ADGRE3 ADRM1 AHCYL1 AHCYL2 AHNAK AHSA1 AICDA AIF1 AIM2 AKNA AKR7A3 AKT3 ALCAM ALDH1A2 ALDH3A2 ALDH9A1 ALOX15 AMPD2 AMT ANK1 ANKRD22 ANXA5 APOBEC3A APOL3 AQP3 AQP9 ARHGAP10 ARHGAP15 ARHGAP25 ARL1 ASB2 ASGR1 ASGR2 ATIC ATM ATP10D ATP5F1A ATP5F1B ATP5MG ATP6V1A ATP6V1B2 AXL B3GALNT1 B3GALT2 B3GAT1 BACH2 BASP1 BBS12 BCL11B BCL2 BCL2L1 BCL6 BIRC3 BIRC5 BLK BMI1 BRIP1 BST1 BST2 BTN2A2 BTN3A2 BTNL8 BZW2 C1GALT1C1 C1QB C1QC C1orf162 C1orf54 C2CD4A C2CD4B C3AR1 C5AR2 C5orf15 CA2 CALD1 CAMTA1 CAPG CAPZA1 CARD8 CASP3 CASP5 CASQ1 CAVIN2 CBX6 CCDC88A CCL1 CCL13 CCL14 CCL18 CCL20 CCL21 CCL23 CCL26 CCL3L1 CCL3L3 CCL4 CCL5 CCNA1 CCNA2 CCNB1 CCR2 CCR5 CCR7 CCR9 CCT6B CD101 CD109 CD14 CD151 CD160 CD180 CD19 CD1D CD2 CD200 CD207 CD209 CD22 CD27 CD300E CD300LB CD300LF CD302 CD33 CD36 CD37 CD38 CD3D CD3E CD3G CD4 CD40 CD47 CD48 CD52 CD53 CD55 CD59 CD6 CD63 CD68 CD69 CD7 CD70 CD72 CD79B CD83 CD84 CD86 CD8A CD96 CDA CDC25C CDC5L CDC7 CDH2 CDH3 CDHR1 CDK5 CDK5R1 CDKN3 CEACAM3 CEACAM8 CEBPA CENPF CETN3 CFHR3 CFL1 CFLAR CFP CHRM3 CHST12 CHST15 CLCN5 CLEC10A CLEC17A CLEC1A CLEC4A CLEC4C CLEC5A CLEC7A CLEC9A CLIC2 CLIC3 CLTB CMA1 CMKLR1 CNPY3 CNPY4 CNR1 CNR2 COL23A1 COL4A1 COL4A4 COL5A3 COX7A2L CPA3 CPM CR2 CREB1 CREB3L4 CREB5 CRTAM CRTC2 CRTC3 CRYBB1 CSE1L CSF1 CSF1R CSF2 CSF2RA CSF3R CSNK2A2 CSRP2 CSTA CSTB CTBS CTPS1 CTSD CTSG CTSS CTSZ CXCL1 CXCR1 CXCR2 CXCR4 CXCR6 CYBB CYLD CYP27A1 CYP27B1 CYRIA CYTH1 DAB1 DAB2 DACH1 DAPK1 DAPK2 DAPP1 DARS1 DAXX DAZAP2 DBNL DCAF12 DDX17 DDX55 DEPDC5 DGKH DHFR DLC1 DLEU7 DLL4 DNAJC12 DOC2B DOCK9 DPP4 DPYD DRC2 DUSP14 DUSP2 DUSP6 DYNLL1 DYRK2 EGR3 EIF1 EIF3M EIF4A1 ELMO2 ELMOD3 EMP1 EMP3 ENC1 ENG ENPP1 ENTPD5 ERBB3 ESCO2 ETS1 EVI5 EXO1 EXOC6 EXOSC9 EZH2 F11R F12 F13A1 FABP1 FABP5 FADD FASLG FBXO30 FCAR FCER1A FCER1G FCGR1A FCGR2A FCGR2B FCGR2C FCGR3A FCGR3B FCN1 FCRL1 FCRL2 FCRL3 FCRL4 FCRL5 FCRL6 FCRLA FERMT3 FES FFAR2 FGF18 FGF2 FGF7 FKBP4 FLT3LG FN1 FOSB FOSL1 FOXP3 FPR1 FPR2 FRAT2 FRMD4A FST FSTL1 FTL FUCA1 FURIN FUT4 FUT5 FYN FZD2 FZR1 GAB3 GABARAP GASK1B GATA2 GATA3 GATM GBP3 GDE1 GEMIN6 GFPT2 GIPR GLIPR1 GLS2 GLUD1 GM2A GMPR GNAI1 GNG7 GNLY GPR137B GPR18 GPR183 GPR25 GPR27 GPR65 GPRC5C GPSM3 GPT2 GPX1 GRB2 GREM2 GRIN1 GSS GSTA4 GUSB GZMA GZMH GZMK GZMM HAL HAPLN3 HAVCR1 HDAC9 HDC HDGFL2 HELLS HEY1 HIGD1A HIVEP2 HK3 HLA-DMB HLA-DOB HLA-DPA1 HLA-DPB1 HLA-DQA1 HLA-DQA2 HLA-E HNMT HOXA1 HRH1 HS2ST1 HS3ST1 HSD11B1 HSPA4 HSPA6 HSPB6 HTR2B HUNK HVCN1 IARS1 ICAM2 ICAM3 IDH3A IFI16 IFITM2 IFT80 IGF1 IGF2 IGFBP5 IGSF6 IKZF1 IL10RB IL12A IL17A IL17C IL17F IL17RA IL17RC IL17RE IL18BP IL1RN IL21R IL23A IL26 IL2RB IL32 IL34 IL3RA IL4R IL5RA ILDR1 INKA2 INPP5F IRAG2 IRF1 ISM2 ITGA2B ITGA4 ITGA9 ITGAL ITGAM ITGB1 ITGB2 ITGB4 ITIH2 ITK IVNS1ABP KANK2 KDM4C KIF11 KIR2DL1 KIR2DL2 KIR2DL3 KIR2DS1 KIR2DS2 KIR2DS4 KIR2DS5 KIR3DL1 KIR3DL2 KIRREL3 KLF5 KLHL21 KLHL7 KLRC1 KLRF1 KLRG1 KNTC1 KRT23 KRT80 KRT86 L1CAM LAIR2 LAMC1 LAMP2 LAMP3 LCK LCORL LDB3 LGALS1 LGMN LILRA5 LILRB5 LIME1 LIPA LMNB1 LONRF3 LRP1 LRRC32 LRRC42 LSP1 LST1 LTC4S LTK MAGED1 MAK MAN1B1 MAPK7 MARCKSL1 MARCO MBP MC5R MDH1 METRNL METTL21A MFAP3L MGAM MICA MICAL3 MICB MINPP1 MLST8 MMD MMP12 MMP15 MMP25 MNDA MOCOS MPL MPZL1 MRC1 MS4A1 MS4A2 MS4A6A MSRB1 MYC MYL6B NAA16 NCAM1 NCF1 NCOA4 NCR1 NCR2 NDUFB9 NEFL NFATC2IP NFKBIA NIBAN3 NKG7 NME8 NOL11 NOS2 NOTCH3 NPL NR4A3 NRP1 NRP2 NTRK1 NUCB2 NUF2 OFD1 OGT OSBPL1A P2RX5 P2RY10 P2RY14 PARVG PDCD1 PDCD1LG2 PDCD6 PDE4B PDE6C PDGFRL PDIA4 PDPN PELO PGGHG PHLDA1 PHRF1 PIK3IP1 PILRA PKD2L2 PKM PLA2G4A PLAU PLEK PNOC PNPLA6 PORCN PQBP1 PRC1 PRDX1 PROK2 PRSS23 PSAP PSAT1 PSMC4 PTGDR2 PTGER2 PTGES2 PTGIR PTGS1 PTGS2 PTRH2 RAB1A RAB27B RAB38 RAE1 RAET1E RALB RARA RBMS3 RCSD1 RDX REPS1 RETNLB RETREG1 RGS1 RGS16 RHOA RNASE2 RNASE3 RNF125 RNF128 RNF141 RPL37A RPS24 RPS7 RPS9 RRAGD RRP12 RTKN2 RUBCN RUNX2 RYR1 S100A12 S100A4 S100A8 S100A9 SAMSN1 SAV1 SCG2 SDCBP SEC14L1 SELE SELL SELP SERTAD2 SETD7 SFXN3 SH2D6 SH3KBP1 SIGLEC1 SIGLEC10 SIGLEC14 SIGLEC5 SIGLEC6 SIGLEC7 SIGLEC8 SIGLEC9 SIK1 SIRPA SIRPG SIT1 SKAP1 SLA SLAMF9 SLC15A3 SLC18A2 SLC25A37 SLC35B3 SLC6A4 SLC7A7 SMAD4 SMCO4 SNURF SORL1 SOX5 SP100 SPCS3 SPIB SPP1 SRA1 ST3GAL6 ST8SIA4 STAB1 STAC STAP1 STAT5A STAT5B STEAP4 STX4 SYNM TACSTD2 TAGAP TAL1 TBX21 TCL1A TEX264 TFEC THBD THUMPD2 TIGIT TIMM13 TIPIN TLR8 TLR9 TMBIM6 TMED2 TMPRSS3 TNFAIP2 TNFRSF10C TNFRSF11A TNFRSF17 TNFRSF1A TNFRSF6B TNFSF14 TNIP2 TOGARAM2 TOX4 TPK1 TRADD TRAF1 TRAF3IP2 TRAT1 TREM1 TREM2 TREML1 TREML4 TRIB2 TSLP TXNIP TYRO3 UBA52 UBASH3A UBD ULBP1 UPK3A UPP1 UQCRB USP9Y VCAM1 VIM VNN1 VNN2 WIPF1 WNT5B XPO6 XRCC6 YBX2 ZAP70 ZCCHC2 ZCRB1 ZEB2
Column: DataSheet1.xlsx-Supplementary_table_2-Supplementary_table_2_Summary_of_immune_cell_markers
Caption: Click here for additional data file

Genes (1375): A2M ABCC4 ACKR1 ACKR2 ACKR3 ACKR4 ACO1 ACTA1 ACTG1 ACVR1B ACVR1C ACVR2A ACVR2B ACVRL1 ADA2 ADAR ADCYAP1R1 ADIPOQ ADIPOR1 ADIPOR2 ADM ADM2 ADRB1 ADRB2 ADRM1 AEN AGER AGRP AGT AGTR1 AGTR2 AHNAK AIMP1 AKT1 AKT2 AKT3 ALB AMBN AMELX AMH AMHR2 ANGPT1 ANGPT4 ANGPTL1 ANGPTL2 ANGPTL3 ANGPTL4 ANGPTL5 ANGPTL6 ANGPTL7 ANOS1 ANXA6 AP3B1 APLN APLNR APOBEC3A APOBEC3C APOBEC3F APOBEC3G APOBEC3H APOD APOH APOM AQP9 AR ARAF AREG ARG2 ARRB1 ARTN AVP AVPR1A AVPR1B AVPR2 AZGP1 AZU1 B2M BACH2 BCL10 BCL3 BDNF BECN1 BID BIRC5 BLNK BMP1 BMP10 BMP15 BMP2 BMP3 BMP4 BMP5 BMP6 BMP7 BMP8A BMP8B BMPR1A BMPR1B BMPR2 BPHL BPI BPIFA1 BPIFA2 BPIFA3 BPIFB1 BPIFB2 BPIFB3 BPIFB4 BPIFB6 BPIFC BRAF BRD8 BST2 BTC BTK C3 C3AR1 C5 C5AR1 C5AR2 C8G CACYBP CALCA CALCB CALCR CALCRL CALR CAMP CANX CARD11 CASP3 CAT CBL CBLB CBLC CCK CCL1 CCL11 CCL13 CCL14 CCL15 CCL16 CCL17 CCL18 CCL19 CCL2 CCL20 CCL21 CCL22 CCL23 CCL24 CCL25 CCL26 CCL27 CCL28 CCL3 CCL3L1 CCL3L3 CCL4 CCL4L1 CCL4L2 CCL5 CCL7 CCL8 CCN1 CCN2 CCN3 CCR1 CCR10 CCR3 CCR4 CCR5 CCR6 CCR7 CCR8 CCR9 CCRL2 CD14 CD19 CD1A CD1B CD1C CD1D CD1E CD209 CD22 CD244 CD247 CD28 CD320 CD3D CD3E CD3G CD4 CD40 CD40LG CD48 CD70 CD72 CD74 CD79A CD79B CD81 CD86 CD8A CD8B CDC42 CDH1 CDK4 CDNF CELA1 CER1 CETP CGA CGB1 CGB2 CGB3 CGB5 CGB7 CGB8 CHGA CHGB CHIT1 CHP1 CHP2 CHUK CIITA CKLF CLCF1 CLDN4 CLEC11A CLEC4M CMA1 CMKLR1 CMTM1 CMTM2 CMTM3 CMTM4 CMTM5 CMTM6 CMTM7 CMTM8 CNTF CNTFR COLEC10 COLEC12 CORT CR2 CRABP1 CRABP2 CREB1 CRH CRHR1 CRHR2 CRIM1 CRIPTO CRIPTO3 CRLF1 CRLF2 CRLF3 CRP CSF1 CSF1R CSF2 CSF2RA CSF2RB CSF3 CSF3R CSH1 CSH2 CSHL1 CSK CSPG5 CSRP1 CST4 CTF1 CTLA4 CTSB CTSE CTSG CTSL CTSS CX3CL1 CX3CR1 CXCL1 CXCL10 CXCL11 CXCL12 CXCL13 CXCL14 CXCL16 CXCL17 CXCL2 CXCL3 CXCL5 CXCL6 CXCL8 CXCL9 CXCR1 CXCR2 CXCR3 CXCR4 CXCR5 CXCR6 CYBB CYLD CYSLTR1 CYSLTR2 DAXX DCD DCK DDX17 DEFA1 DEFA1B DEFA3 DEFA4 DEFA5 DEFA6 DEFB1 DEFB103A DEFB103B DEFB104A DEFB104B DEFB105A DEFB105B DEFB106A DEFB106B DEFB107A DEFB107B DEFB108B DEFB110 DEFB112 DEFB113 DEFB114 DEFB115 DEFB116 DEFB118 DEFB119 DEFB121 DEFB123 DEFB124 DEFB125 DEFB126 DEFB127 DEFB128 DEFB129 DEFB130A DEFB130B DEFB131A DEFB131B DEFB132 DEFB134 DEFB135 DEFB136 DEFB4A DEFB4B DES DHX58 DKK1 DLL4 DMBT1 DUOX1 DUOX2 EBI3 ECD ECPAS EDN1 EDN2 EDN3 EDNRA EDNRB EED EGF EGFR EIF2AK2 ELANE ELAVL1 ELN ENDOU ENG EPGN EPO EPOR EPPIN ERAP1 ERAP2 EREG ESM1 ESR1 ESR2 ESRRA ESRRB ESRRG F2R F2RL1 FABP12 FABP2 FABP3 FABP4 FABP5 FABP6 FABP7 FABP9 FAM3B FAM3C FAM3D FAS FASLG FCER1G FCGR2B FCGR3A FCGR3B FCGRT FCN2 FGA FGF1 FGF10 FGF11 FGF12 FGF13 FGF14 FGF16 FGF17 FGF18 FGF19 FGF2 FGF20 FGF21 FGF22 FGF23 FGF3 FGF4 FGF5 FGF6 FGF7 FGF8 FGF9 FGFR1 FGFR2 FGFR3 FGFR4 FGFRL1 FGR FIGNL2 FLT1 FLT3 FLT3LG FLT4 FOS FPR1 FPR2 FSHB FSHR FURIN FYN GAL GALP GALR2 GALR3 GAST GBP2 GCG GCGR GDF1 GDF10 GDF11 GDF15 GDF2 GDF3 GDF5 GDF6 GDF7 GDF9 GDNF GFAP GH1 GH2 GHR GHRH GHRHR GHRL GHSR GIP GIPR GKN1 GLP1R GLP2R GMFB GMFG GNAI1 GNLY GNRH1 GNRH2 GNRHR GPER1 GPHA2 GPHB5 GPI GPR17 GPR32 GPR33 GRAP2 GRB2 GREM1 GREM2 GRK2 GRN GRP GSK3B GUCA2A GZMB HAMP HBEGF HCK HCST HDAC1 HDGF HDGFL3 HFE HGF HJV HLA-A HLA-B HLA-C HLA-DMA HLA-DMB HLA-DOA HLA-DOB HLA-DPA1 HLA-DPB1 HLA-DQA1 HLA-DQA2 HLA-DQB1 HLA-DRA HLA-DRB1 HLA-DRB3 HLA-DRB4 HLA-DRB5 HLA-E HLA-F HLA-G HMGB1 HMOX1 HNF4A HNF4G HRAS HRG HSP90AA1 HSP90AB1 HSPA1A HSPA1B HSPA1L HSPA2 HSPA4 HSPA5 HSPA6 HSPA8 HTN1 HTN3 HTR1A HTR3A HTR3B HTR3C HTR3D HTR3E IAPP ICAM1 ICAM2 ICOS IDO1 IFI30 IFIH1 IFITM1 IFNA1 IFNA10 IFNA13 IFNA14 IFNA16 IFNA17 IFNA2 IFNA21 IFNA4 IFNA5 IFNA6 IFNA7 IFNA8 IFNAR1 IFNAR2 IFNB1 IFNE IFNG IFNGR1 IFNGR2 IFNK IFNL1 IFNL2 IFNL3 IFNLR1 IFNW1 IGF1 IGF1R IGF2 IGF2R IGH IGK IGL IKBKB IKBKE IKBKG IL10 IL10RA IL10RB IL11 IL11RA IL12A IL12B IL12RB1 IL12RB2 IL13 IL13RA1 IL13RA2 IL15 IL15RA IL16 IL17A IL17B IL17C IL17D IL17F IL17RA IL17RB IL17RC IL17RD IL17RE IL18 IL18R1 IL18RAP IL19 IL1A IL1B IL1R1 IL1R2 IL1RAP IL1RN IL2 IL20 IL20RA IL20RB IL21 IL21R IL22 IL22RA1 IL22RA2 IL23A IL23R IL24 IL25 IL26 IL27 IL27RA IL2RA IL2RB IL2RG IL3 IL31 IL31RA IL32 IL33 IL33R IL34 IL36A IL36B IL36G IL36R IL36RN IL37 IL38 IL3RA IL4 IL4R IL5 IL5RA IL6 IL6R IL6ST IL7 IL7R IL9 IL9R ILK INHA INHBA INHBB INHBC INHBE INPP5D INS INS-IGF2 INSL3 INSL4 INSL5 INSL6 INSR IREB2 IRF1 IRF3 IRF5 IRF7 IRF9 ISG15 ISG20 ISG20L2 ITGAL ITGAV ITGB2 ITK JAG1 JAG2 JAK1 JAK2 JUN JUND KCNH2 KDR KIR2DL1 KIR2DL2 KIR2DL3 KIR2DL4 KIR2DL5A KIR2DS1 KIR2DS3 KIR2DS4 KIR2DS5 KIR3DL1 KIR3DL2 KIR3DL3 KITLG KL KLKB1 KLRC1 KLRC2 KLRC3 KLRC4 KLRD1 KLRK1 KNG1 KRAS LACRT LALBA LANCL1 LAT LBP LCK LCN1 LCN10 LCN12 LCN15 LCN2 LCN6 LCN8 LCN9 LCNL1 LCP2 LEAP2 LECT2 LEFTY1 LEFTY2 LEP LEPR LGMN LGR4 LGR5 LGR6 LHB LHCGR LIF LIFR LILRB3 LIMS1 LMBR1 LMBR1L LOC102723407 LOC102724971 LPA LRP1 LRSAM1 LTA LTB LTB4R LTB4R2 LTBP1 LTBP2 LTBP3 LTBP4 LTBR LTF LYN LYZ MALT1 MANF MAP2K1 MAP2K2 MAP3K14 MAP3K8 MAPK1 MAPK14 MAPK3 MAPK8 MAPT MARCO MASP1 MASP2 MAVS MBL2 MC1R MC2R MC3R MC4R MCHR1 MCHR2 MDK MET MIA MICA MICB MIF MLN MLNR MMP12 MMP9 MPL MPO MR1 MSR1 MSTN MTNR1A MTNR1B MUC4 MUC5AC MX1 MX2 MYDGF NAMPT NCK1 NCK2 NCOR2 NCR1 NCR2 NCR3 NDP NDRG1 NEDD4 NENF NEO1 NFAT5 NFATC1 NFATC2 NFATC3 NFATC4 NFKB1 NFKBIA NFKBIB NFKBIE NFKBIZ NFYA NFYB NFYC NGF NGFR NLRX1 NMB NMBR NOD1 NOD2 NODAL NOS1 NOS2 NOX1 NOX3 NOX4 NOX5 NPFF NPPA NPPB NPPC NPR1 NPR3 NPY NR0B1 NR0B2 NR1D1 NR1D2 NR1H2 NR1H3 NR1H4 NR1I2 NR1I3 NR2C1 NR2C2 NR2E1 NR2E3 NR2F1 NR2F2 NR2F6 NR3C1 NR3C2 NR4A1 NR4A2 NR4A3 NR5A1 NR5A2 NR6A1 NRAS NRG1 NRG2 NRG3 NRG4 NRP1 NRP2 NRTN NTF3 NTF4 NTS NUDT6 OAS1 OASL OBP2A OBP2B OGFR OGN OLR1 OPRD1 OPRK1 OPRL1 OPRM1 ORM1 ORM2 OSGIN1 OSM OSMR OSTN OXT OXTR PAEP PAK1 PAK2 PAK3 PAK4 PAK5 PAK6 PCSK1 PCSK2 PDCD1 PDF PDGFA PDGFB PDGFC PDGFD PDGFRA PDGFRB PDGFRL PDIA2 PDIA3 PDK1 PDYN PENK PF4 PF4V1 PGC PGF PGLYRP1 PGLYRP2 PGLYRP3 PGLYRP4 PGR PGRMC2 PI15 PI3 PIK3CA PIK3CB PIK3CD PIK3CG PIK3R1 PIK3R2 PIK3R3 PIK3R5 PLA2G2A PLAAT4 PLAU PLAUR PLCG1 PLCG2 PLSCR1 PLTP PLXNA1 PLXNA2 PLXNA3 PLXNA4 PLXNB1 PLXNB2 PLXNB3 PLXNC1 PLXND1 PMCH PML PMP2 PNOC POMC PPARA PPARD PPARG PPBP PPIA PPP3CA PPP3CB PPP3CC PPP3R1 PPP3R2 PPP4C PPY PRDX1 PRDX2 PRF1 PRKCA PRKCB PRKCG PRKCQ PRL PRLH PRLHR PRLR PROC PROCR PROK1 PROK2 PRTN3 PSMB8 PSMC1 PSMC2 PSMC3 PSMC4 PSMC5 PSMC6 PSMD1 PSMD10 PSMD11 PSMD13 PSMD14 PSMD2 PSMD3 PSMD4 PSMD5 PSMD6 PSMD7 PSMD8 PSME1 PSME2 PSME3 PSPN PTAFR PTGDR PTGDR2 PTGDS PTGER1 PTGER2 PTGER3 PTGER4 PTGFR PTGS2 PTH PTH1R PTH2 PTH2R PTHLH PTK2 PTK2B PTN PTPN11 PTPN6 PTPRC PTX3 PYY QRFP R3HDML RABEP1 RABEP2 RAC1 RAC2 RAC3 RAET1E RAET1G RAET1L RAF1 RARA RARB RARG RASGRP1 RASGRP3 RBP1 RBP2 RBP4 RBP5 RBP7 REG1A REG3G RELA RELB RETN RETNLB RFX5 RFXANK RFXAP RHOA RIGI RLN1 RLN2 RLN3 RNASE2 RNASE3 RNASE7 RNASEL ROBO1 ROBO2 ROBO3 RORA RORB RORC RSAD2 RXFP1 RXFP2 RXFP3 RXRA RXRB RXRG S100A1 S100A10 S100A11 S100A12 S100A13 S100A14 S100A16 S100A2 S100A3 S100A5 S100A6 S100A7 S100A7A S100A8 S100A9 S100B S100G S100P S100Z S1PR1 S1PR2 SAA1 SAA2 SBDS SCG2 SCGB3A1 SCT SCTR SDC1 SDC2 SDC3 SDC4 SECTM1 SEM1 SEMA3A SEMA3B SEMA3C SEMA3D SEMA3E SEMA3F SEMA3G SEMA4A SEMA4B SEMA4C SEMA4D SEMA4F SEMA4G SEMA5A SEMA5B SEMA6A SEMA6B SEMA6C SEMA6D SEMA7A SEMG1 SEMG2 SEPTIN7 SERPINA3 SERPIND1 SFTPA1 SFTPA2 SFTPD SH2D1A SH2D1B SH3BP2 SHC1 SHC2 SHC3 SHC4 SKIC2 SLC10A2 SLC11A1 SLC22A17 SLC29A3 SLC40A1 SLIT1 SLIT2 SLPI SLURP1 SOCS1 SOCS3 SOD1 SORT1 SOS1 SOS2 SP1 SPAG11A SPAG11B SPINK5 SPP1 SRC SST SSTR1 SSTR2 SSTR5 STAB2 STAT1 STAT3 STC1 STC2 STING1 SYK SYTL1 TAC1 TACR1 TAFA1 TAFA2 TAFA3 TAFA4 TAFA5 TANK TAP1 TAP2 TAPBP TAPBPL TBK1 TCF7L2 TCHHL1 TEC TEK TFR2 TFRC TG TGFA TGFB1 TGFB2 TGFB3 TGFBR1 TGFBR2 TGFBR3 THBS1 THPO THRA THRB TIE1 TINAGL1 TK2 TKFC TLR1 TLR2 TLR3 TLR4 TLR7 TLR8 TMPRSS6 TMSB10 TMSB15A TMSB15B TMSB4X TMSB4Y TNC TNF TNFAIP3 TNFRSF10A TNFRSF10B TNFRSF10C TNFRSF10D TNFRSF11A TNFRSF11B TNFRSF12A TNFRSF13B TNFRSF13C TNFRSF14 TNFRSF17 TNFRSF18 TNFRSF19 TNFRSF1A TNFRSF1B TNFRSF21 TNFRSF25 TNFRSF4 TNFRSF6B TNFRSF8 TNFRSF9 TNFSF10 TNFSF11 TNFSF12 TNFSF13 TNFSF13B TNFSF14 TNFSF15 TNFSF18 TNFSF4 TNFSF8 TNFSF9 TOR2A TPM2 TPT1 TRAF3 TRH TRHR TRIM22 TRIM27 TRIM5 TRPC4AP TSHB TSHR TSLP TUBB3 TXK TXLNA TYK2 TYMP TYROBP UBR1 UBXN1 UCN UCN2 UCN3 ULBP1 ULBP2 ULBP3 UMODL1 UNC93B1 UTS2 UTS2B VAV1 VAV2 VAV3 VCAM1 VDR VEGFA VEGFB VEGFC VEGFD VGF VIM VIP VIPR1 VIPR2 VTN WFDC2 WFIKKN1 WNT5A XCL1 XCL2 XCR1 ZAP70 ZC3HAV1 ZC3HAV1L ZYX
Column: DataSheet1.xlsx-Supplementary_table_3-Supplementary_table_3_Immune-related_genes_from_Immport_database
Caption: Click here for additional data file

Genes (29): ALYREF CBLL1 DNMT1 DNMT3A DNMT3B ELAVL1 FTO HNRNPA2B1 HNRNPC IGF2BP1 IGF2BP2 IGF2BP3 LRPPRC METTL14 METTL3 NSUN2 NSUN4 NSUN5 NSUN6 NSUN7 RBM15 RBM15B TRDMT1 VIRMA WTAP YTHDF1 YTHDF2 YTHDF3 ZC3H13
Column: DataSheet1.xlsx-Supplementary_table_4-Supplementary_table_4_Univariate_Cox_regression_analysis_of_m5C_m6A_regulators
Caption: Click here for additional data file

Paper: PMC9561349
